Gene lists read by software from the paper's tables and supplementary files (Rummagene). Names were converted to human gene symbols, whatever the organism studied; row order is not kept.

Genes (1559): ABCA1, ABCA12, ABCG1, ABCG4, ABHD14B, ABHD15, ABLIM2, ABLIM3, ABTB1, ACADL, ACBD7, ACE2, ACKR3, ACOT7, ACOXL, ACP3, ACP4, ACP5, ACRBP, ACSL6, ACSM1, ACSM3, ACTN3, ADAM12, ADAM21, ADAM23, ADAM28, ADAM7, ADAMTS1, ADAMTS20, ADAMTS3, ADAMTS6, ADAP1, ADCY1, ADCY7, ADGRB2, ADGRF5, ADGRG6, ADM5, ADORA2A, ADRA2A, ADRB1, ADTRP, AFAP1L1, AFP, AGAP2, AGR2, AGT, AGXT, AIFM2, AK5, AKAP12, AKAP3, ALDH1A3, ALDH1L2, ALDH3B2, ALDH5A1, ALDOC, ALS2CL, AMOTL1, AMOTL2, ANG, ANK1, ANKAR, ANKRA2, ANKRD29, ANKRD40CL, ANKRD42, ANKRD6, ANO9, ANTXR1, ANTXR2, ANTXRL, ANXA9, AOX1, APBB1, APC2, APLP2, APOA5, APOBEC3A, APOBEC3B, APOBEC3D, APOBEC3F, APOL3, APOL6, AR, ARAP2, ARC, ARFGAP2, ARHGAP18, ARHGAP21, ARHGAP29, ARHGAP31, ARHGAP4, ARHGAP40, ARHGDIG, ARHGEF28, ARHGEF6, ARRDC3, ARTN, ARX, ASB2, ASF1B, ASGR1, ASIC1, ASPRV1, ASS1, ATAD2, ATAD3A, ATAD3B, ATAD5, ATF7IP2, ATP12A, ATP1B1, ATP2B1, ATP7A, ATP8A1, ATP8B2, ATXN1, AUNIP, AVPI1, AZGP1, BACE2, BAIAP2L2, BAMBI, BATF2, BAZ2B, BBC3, BCAN, BCAP29, BCAS1, BCAS3, BCKDHA, BCL2, BCL2L14, BCL2L15, BDH1, BEND4, BEND7, BEX5, BFSP1, BHLHA15, BHLHE41, BICDL1, BIRC3, BMP4, BMPR1B, BMX, BNC2, BOD1L1, BPIFB1, BPIFB2, BRCA1, BRI3BP, BRIP1, BRSK1, BST1, BTG1, C10orf67, C11orf65, C11orf68, C14orf39, C16orf46, C16orf89, C19orf38, C1GALT1, C1QTNF9B, C20orf204, C3orf52, CA12, CA13, CA8, CABP4, CABYR, CACHD1, CACNA1B, CADPS2, CALCOCO1, CAMK1D, CAMK2B, CAMK2N1, CAMK2N2, CAMKV, CAND2, CAP2, CAPG, CAPN13, CAPN5, CAPN8, CARD6, CARMIL2, CARMIL3, CARNS1, CARTPT, CASP10, CATIP, CAVIN1, CC2D2B, CCDC136, CCDC141, CCDC154, CCDC169-SOHLH2, CCDC28B, CCDC69, CCDC83, CCDC9B, CCN1, CCNB3, CCNE2, CCNG1, CCNG2, CCNI, CCR6, CD163L1, CD24, CD2AP, CD34, CD36, CD7, CDC25A, CDC42EP1, CDC45, CDC6, CDCA4, CDCA7, CDH12, CDH7, CDK1, CDK14, CDK19, CDK2, CDKN1B, CDKN1C, CDSN, CEACAM1, CELF6, CEND1, CENPV, CEP162, CEP164, CERS1, CFAP54, CFAP58, CFAP69, CFAP70, CFAP91, CFB, CGNL1, CHAC2, CHAF1A, CHAF1B, CHORDC1, CHPF, CHRM1, CHST15, CHST2, CIMAP2, CIMIP2A, CLCA2, CLCF1, CLCN4, CLDN22, CLDN8, CLEC12A, CLEC2A, CLEC3B, CLIP4, CLK1, CLN5, CLSPN, CLU, CMTM8, CNTN3, CNTN4, CNTN5, CNTNAP2, COBLL1, COL17A1, COL23A1, COL27A1, COL3A1, COL4A5, COL4A6, COL5A1, COLEC12, CORO1A, COTL1, COX7B2, CPE, CPLANE1, CPS1, CRABP1, CRACD, CRACDL, CRACR2A, CREBRF, CRISPLD1, CRYBG2, CRYM, CSF1R, CSKMT, CST1, CTAG2, CTC1, CTNNA2, CTPS1, CTSF, CTSO, CTXN1, CTXN3, CUX2, CX3CR1, CXCR6, CYP17A1, CYP1A1, CYP1A2, CYP27B1, CYP2S1, CYP3A43, CYP3A5, CYP46A1, CYP4Z1, CYRIA, DAAM2, DAPK1, DCTPP1, DDO, DDX53, DDX60L, DEFB132, DENND1B, DGCR8, DGKH, DGLUCY, DHCR24, DHRS9, DIO3, DIPK1C, DIPK2A, DLC1, DLG2, DLX1, DNAH12, DNAH5, DNAH8, DNAI1, DNAJC12, DNAJC15, DNAJC28, DNLZ, DOCK8, DOK7, DPF1, DPF3, DPP4, DPY19L1, DPYSL2, DPYSL3, DPYSL4, DRAXIN, DRC12, DSC1, DSC2, DSC3, DSG2, DSG3, DSN1, DTL, DUOX2, DUSP5, DUSP8, DYNC1I1, DYNC2H1, E2F1, E2F2, E2F7, E2F8, EAF2, EBF2, ECE1, EEF1A2, EFCAB12, EFCAB13, EFCAB6, EFCC1, EFNA2, EFNA5, EGF, EGLN3, EHBP1L1, EID1, ELF3, ELOVL4, ELOVL6, EMILIN2, EML5, EML6, EMP1, ENC1, ENG, ENKUR, ENO1, ENO2, ENPP1, ENTPD8, ENTREP1, ENTREP2, EPAS1, EPHA3, EPHA5, EPHA7, EPHB2, EPHB3, EPS8, ERBB4, ERFE, ERN1, ESCO2, ESRRG, ETV1, EVA1B, EXO1, EXO5, EXOC1, EYA2, F13A1, F2, F5, F7, FAM107A, FAM111A, FAM131C, FAM13A, FAM13B, FAM149A, FAM151B, FAM184B, FAM20C, FAM222A, FAM234B, FAM50B, FAM81A, FANCB, FAR2, FARP1, FAT1, FAT2, FAXDC2, FBLN7, FBXL17, FBXO24, FBXO32, FBXO43, FBXO6, FCGR2C, FCHO1, FEN1, FERMT1, FES, FEV, FEZF1, FFAR2, FGF13, FGFR2, FHL2, FHOD3, FKBP7, FLRT1, FLT4, FMNL1, FN1, FOLH1, FOXD1, FOXD2, FOXD3, FOXG1, FOXN4, FOXO3, FOXO4, FRK, FRMD4B, FSCN1, FSD1, FST, FSTL1, FYB2, FZD1, FZD9, GABRA5, GABRD, GABRG3, GAD1, GADD45G, GALNT12, GALNTL6, GAREM1, GAREM2, GAS1, GAS2, GASK1B, GATA4, GATA5, GATA6, GATD1, GBP2, GBP5, GCGR, GCH1, GCNT3, GCSAM, GDF1, GDPD1, GGT6, GHRHR, GIMAP2, GINS1, GINS2, GINS4, GJB2, GJC1, GJC3, GLA, GLB1L3, GLI3, GLIS1, GLP1R, GLYATL1, GLYATL2, GLYCTK, GNAI1, GNB4, GNRHR, GPC3, GPC4, GPC5, GPR137C, GPR146, GPR153, GPR156, GPR157, GPR158, GPR160, GPR162, GPR179, GPR3, GPR68, GPRC5B, GPRC5C, GPRIN1, GPX8, GRHL1, GRHL3, GRIN3A, GRIP2, GRM6, GSDMD, GSN, GSTA1, GSTA2, GSTM2, GSTO2, GULP1, GZMA, H1-2, H2AC25, H2AZ1, H2BC13, H3C13, H4C16, HAPLN3, HAUS7, HDAC5, HELLS, HERC3, HERC5, HERC6, HES1, HEY1, HGD, HLA-DMA, HLA-DMB, HLA-DPB1, HLA-DRA, HLA-DRB1, HMCN2, HMGCS1, HMGCS2, HOXA11, HOXA5, HOXA6, HOXA7, HOXB13, HOXB3, HOXB6, HOXB9, HOXC8, HPCAL4, HPN, HRK, HSPA5, HTR2C, HTR7, HTRA1, HUNK, HYDIN, ICAM2, ICAM5, ID4, IER5L, IFI27L2, IFI30, IFIH1, IFIT3, IFITM10, IFITM2, IFT46, IGF1, IGF2, IGFBP1, IGFBP3, IGFBP5, IGIP, IGSF22, IGSF3, IGSF5, IKBKE, IL10RA, IL11RA, IL12RB2, IL1RAPL1, IL20RA, IL27, IL27RA, INAVA, ING3, ING4, INS-IGF2, IQCC, IQCN, IQSEC3, IRAK2, IRF1, IRF7, IRS2, IRX3, IRX4, IRX5, ISG20, ISL1, ISM1, ISX, ITGA2, ITGA2B, ITPR2, JADE1, JAG1, JAK1, JAKMIP1, JCAD, JDP2, KANK1, KANK4, KAT2B, KAZN, KBTBD8, KCND2, KCNG1, KCNJ12, KCNJ2, KCNJ3, KCNK5, KCNN2, KCNQ2, KCNS3, KCNT1, KCNU1, KCP, KCTD7, KDELR3, KIAA0319, KIF12, KIF16B, KIF1A, KIF21B, KIF25, KIF5C, KIFC3, KIRREL1, KLB, KLF12, KLF4, KLF8, KLHDC9, KLHL1, KLHL17, KLHL24, KLK1, KLK15, KLK2, KLK3, KLK4, KLK5, KLRG1, KMT2A, KNDC1, KRT19, KRT7, KRT75, KRT80, KSR2, LAMA3, LAMB1, LAMC1, LARGE1, LARP6, LCP1, LDB3, LDLRAD1, LDLRAD4, LEF1, LETMD1, LFNG, LGALS3BP, LHFPL2, LIF, LIMCH1, LIN7A, LINGO4, LMCD1, LMO2, LMO7, LMOD1, LOC100533997, LOC728392, LONRF1, LONRF2, LOX, LOXL2, LPA, LPCAT1, LPXN, LRBA, LRFN2, LRP11, LRP2, LRP4, LRPPRC, LRR1, LRRC26, LRRC32, LRRC56, LRRC8B, LRRC8C, LRRK1, LRRN1, LRRN2, LRRTM4, LSM10, LTBP2, LUZP2, LYZ, MAB21L3, MAB21L4, MACC1, MACROH2A2, MAFA, MAFB, MAGEA1, MAGEA10, MAGEE1, MAGI2, MALL, MAMLD1, MAN1C1, MANEA, MANF, MAP1A, MAP1LC3A, MAP2K6, MAP7D3, MAPK8IP2, MAPT, MAST4, MAT1A, MATN4, MB21D2, MBP, MC1R, MCAM, MCC, MCF2L2, MCM10, MCM2, MCM3, MCM4, MCM5, MCM6, MCM7, MCTP1, MCTP2, MDGA2, MDK, MECOM, MEFV, MEIS1, MEIS3, MET, METRNL, METTL21A, METTL27, MFSD2A, MICAL1, MICAL2, MINAR1, MIOS, MIP, MMRN2, MMS22L, MPIG6B, MPZ, MSANTD4, MSH6, MSI1, MSMB, MSMO1, MSRB3, MT1H, MTFP1, MTFR2, MTSS1, MTUS2, MVK, MXRA7, MYADML2, MYBL1, MYBPC1, MYEF2, MYH7, MYO15A, MYO6, MYO7B, MYOM2, MYORG, MZB1, N4BP2, NAALAD2, NAALADL2, NALF2, NANOS1, NAP1L3, NATD1, NAV3, NBL1, NCAM2, NCAPD3, NDUFAF6, NEBL, NEDD4, NEFL, NEGR1, NEK5, NETO1, NEURL3, NFASC, NFKBIZ, NHLRC4, NHS, NHSL2, NIPAL2, NKX2-2, NKX2-8, NLGN1, NLRP9, NMB, NMNAT2, NNMT, NOA1, NOCT, NOD1, NOS2, NOTCH3, NOTCH4, NOTUM, NOX5, NPAS2, NPNT, NPR1, NPR3, NPTX2, NPW, NPY1R, NR1D2, NR5A2, NRAP, NRCAM, NRG4, NRP1, NSG1, NT5C2, NTMT1, NTN4, NTS, NTSR1, NTSR2, NUDT8, NWD1, OAS1, OAS3, OAT, OBSCN, ODF2L, OGDHL, OLFM1, OLFM2, OLIG1, ONECUT2, OOEP, OPRL1, OR5B2, OR8G5, ORC1, ORC6, ORM1, ORM2, OSBPL5, OSCAR, OTUD7A, OXTR, P2RY2, P3H3, P4HA2, P4HA3, PACS1, PAGE1, PAPSS2, PAQR4, PAQR8, PARP10, PARP14, PARP2, PAX9, PCDH1, PCDH17, PCDH9, PCDHB11, PCDHB15, PCDHB5, PCDHB6, PCDHGA1, PCDHGA10, PCDHGA11, PCDHGA12, PCDHGA2, PCDHGA3, PCDHGA4, PCDHGA5, PCDHGA6, PCDHGA7, PCDHGA8, PCDHGA9, PCDHGB1, PCDHGB2, PCDHGB3, PCDHGB4, PCDHGB5, PCDHGB6, PCDHGB7, PCDHGC3, PCDHGC4, PCDHGC5, PCED1B, PCGF5, PCMTD1, PCNA, PCNX2, PCOLCE2, PCSK5, PDE10A, PDE1A, PDE4C, PDGFD, PDIA2, PDSS1, PDX1, PDZK1IP1, PEAK1, PEG10, PGBD5, PGCKA1, PGF, PGM1, PGM2, PGM5, PHF21B, PHLDA1, PHLDA3, PHTF1, PIGR, PIGZ, PIK3AP1, PIK3IP1, PIK3R5, PIP, PITPNC1, PKDREJ, PKIA, PKIB, PKMYT1, PKN3, PKP1, PKP2, PLA1A, PLA2G3, PLA2G4A, PLA2G5, PLAC8L1, PLAGL2, PLAUR, PLB1, PLCH1, PLCL2, PLCXD3, PLD1, PLEKHA6, PLEKHF1, PLEKHG1, PLEKHH2, PLEKHS1, PLOD2, PLPP1, PLPP3, PLPPR1, PLSCR4, PLXDC2, PLXNB1, PLXNB3, PMEL, PMEPA1, PMM1, PMP22, PNCK, PNLIPRP2, PNLIPRP3, PNMA2, PNMA3, PNP, PNPLA2, POF1B, POLD3, POLD4, POLE2, POLR3G, POM121L2, POPDC3, POT1, POU2AF3, PPARA, PPARG, PPFIA4, PPFIBP2, PPIC, PPL, PPM1J, PPP1R14C, PPP2R3A, PPP4R4, PRDM1, PRICKLE2, PRKAR1B, PRKAR2B, PRKCA, PRKD1, PRKG1, PRKG2, PROB1, PROS1, PROX2, PRPH, PRR15, PRR16, PRR29, PRSS12, PRSS23, PRSS27, PRXL2B, PSD, PSTPIP2, PTAFR, PTH1R, PTN, PTPN21, PTPRG, PTPRJ, PTPRM, PTPRR, PTPRU, PURA, PURG, PXDC1, PXDN, PYROXD2, QKI, RAB25, RAB26, RAB27B, RAB37, RAB39A, RAB3C, RAB41, RAB6C, RAB6D, RAD51, RAD54L, RADX, RAET1E, RAET1G, RAI2, RALYL, RASAL1, RASD1, RASEF, RASGRF1, RASGRP1, RASL10B, RASL11B, RASSF2, RASSF3, RASSF5, RBM24, RBM43, RBMS1, RBMS3, RBPMS2, RCAN3, RCN1, RDH12, RDH16, REEP1, REEP6, RELN, RELT, REP15, RET, REXO2, RFC2, RFC3, RFC5, RFPL2, RGS5, RHOBTB3, RHOU, RIC8B, RIMKLA, RIMS1, RIMS3, RIMS4, RIPOR2, RIT2, RLN1, RMI2, RNASE4, RND3, RNF150, RNF152, RNF223, RNF224, ROBO4, ROR1, RORB, RORC, RPA2, RPH3AL, RPP25, RPSA2, RPUSD4, RRM2, RSPO4, RTN4RL1, RUNX2, RYR2, S100P, S1PR3, SACK1F, SACS, SAMD9, SATB2, SBK1, SCARA3, SCD5, SCG3, SCGB2A1, SCGN, SCN3B, SCN5A, SCN9A, SCNN1G, SCT, SDC1, SDC4, SEC14L2, SECTM1, SEL1L3, SELE, SELL, SEMA6A, SEMA6B, SEMA6D, SERPINA1, SERPINA5, SESN1, SEZ6, SFMBT2, SFN, SGCE, SGCZ, SGTA, SH3GL2, SH3PXD2A, SH3TC1, SHANK1, SHF, SHISA2, SHISA3, SIDT1, SIDT2, SIK3, SIPA1L2, SIX2, SKAP2, SLC12A6, SLC16A14, SLC16A3, SLC16A8, SLC16A9, SLC17A7, SLC1A1, SLC20A1, SLC22A10, SLC22A11, SLC22A15, SLC22A3, SLC22A31, SLC24A3, SLC24A5, SLC25A21, SLC26A3, SLC26A4, SLC26A5, SLC27A6, SLC29A1, SLC2A1, SLC2A6, SLC30A3, SLC30A4, SLC34A3, SLC35F1, SLC35F2, SLC35F3, SLC36A1, SLC38A3, SLC38A4, SLC39A8, SLC41A2, SLC44A4, SLC44A5, SLC4A1, SLC4A11, SLC4A9, SLC52A3, SLC6A17, SLC6A6, SLC7A5, SLC7A8, SLCO2A1, SLFN5, SLIT2, SLITRK6, SLPI, SMAP2, SMARCA1, SMYD2, SNCG, SOCS2, SOD3, SOFU1, SOHLH2, SORBS2, SOWAHD, SOX6, SOX9, SP100, SPARC, SPART, SPATA1, SPATA18, SPATA31H1, SPATA9, SPATS2L, SPECC1, SPEG, SPIB, SPIN3, SPMIP4, SPOCK1, SPOCK2, SPON2, SPRY4, SQLE, SQOR, SRSF4, SSBP2, SSTR5, ST6GALNAC2, ST6GALNAC4, ST8SIA5, STAC, STAP2, STARD10, STAT4, STAT6, STC1, STEAP2, STEAP3, STIM2, STING1, STMN3, STOM, STON1, STON1-GTF2A1L, STON2, STOX2, STRIP2, STUM, STX1B, STXBP5L, STXBP6, SUSD4, SV2C, SWAP70, SWT1, SYBU, SYCE3, SYCP2L, SYDE2, SYN2, SYNE3, SYNM, SYNPO, SYP, SYT17, SYT3, SYTL2, SYTL4, TACR2, TAFA3, TAFA4, TAL2, TANC1, TAS2R31, TAS2R45, TAS2R5, TBC1D1, TBX10, TBXA2R, TCF7L1, TCP10L, TCP11L2, TDRD1, TECTA, TEKT3, TENM1, TENM2, TENM4, TESC, TEX14, TFF1, TFF3, TFPI, TFR2, TFRC, TG, TGFBR2, TGM2, THBS3, THEM5, THNSL2, THPO, THRB, THSD1, TICRR, TIFA, TIPARP, TIPE3, TIPIN, TLCD4, TLE2, TLL1, TLR9, TM4SF19, TMC1, TMC6, TMCC2, TMEFF2, TMEM100, TMEM139, TMEM145, TMEM150C, TMEM151A, TMEM158, TMEM175, TMEM198, TMEM222, TMEM38A, TMEM45B, TMEM59L, TMEM62, TMEM63C, TMEM74, TMEM80, TMEM8B, TMPRSS2, TMSB10, TMTC1, TNFAIP2, TNFAIP3, TNFRSF11B, TNFRSF12A, TNFRSF14, TNNT1, TNS1, TOE1, TONSL, TOX3, TRIM2, TRIM22, TRIM34, TRIM38, TRIM46, TRIM47, TRIM49D2, TRIM54, TRIM6-TRIM34, TRIM67, TRIO, TRPM5, TRPM8, TSPAN11, TSPAN12, TSPAN3, TSPAN8, TSPEAR, TTBK2, TTC22, TTC23L, TTC28, TTC6, TTK, TTLL6, TUBA1A, TUBA1B, TUBA4A, TUBA4B, TUBB2A, TUBB2B, TUBB3, TUBB4B, TUBG1, TWIST1, TWSG1, TXK, UBE2E3, UBE2L6, UBE2T, UGT1A1, UGT1A10, UGT1A3, UGT1A4, UGT1A5, UGT1A6, UGT1A7, UGT1A8, UGT1A9, UGT2B10, UGT2B11, UGT2B15, UGT2B17, UGT2B4, UHRF1, ULBP2, ULK2, UNC13A, UNC5A, UNC5B, UNG, UPK3A, USH2A, UTS2B, VASH2, VAX1, VCX2, VEGFD, VEPH1, VGF, VIL1, VIM, VIPR2, VMAC, VN1R1, VPS36, VRK1, VSIG2, VSTM2A, VWA5B1, WDFY3, WDHD1, WDR1, WDR72, WDR76, WLS, WNT8B, WWC2, XKR5, XKR6, XKR9, XRCC2, XRCC3, YPEL3, YPEL5, ZBTB10, ZBTB18, ZBTB20, ZBTB44, ZBTB47, ZBTB8B, ZC4H2, ZDHHC14, ZFR2, ZIC2, ZNF217, ZNF334, ZNF33B, ZNF367, ZNF467, ZNF486, ZNF488, ZNF512, ZNF514, ZNF518B, ZNF555, ZNF560, ZNF608, ZNF610, ZNF626, ZNF724, ZNF738, ZNF827, ZNF860, ZNF878, ZPLD1
Column: 41467_2022_29655_MOESM3_ESM.xlsx-G-R1_and_G-R3_vs_Par_ipat-Unnamed_1
Caption: of genes are differentially expressed in AKTi-R cells compared with parental cells (Supplementary Dataset **1**)  Supplementary Dataset 1

Genes (807): AAMP, ABCA1, ABCA10, ABCA12, ABI1, ACAD9, ACAP2, ACO1, ACSM2A, ACTN2, ADAMTS16, ADAMTSL4, ADGRA3, ADGRB3, ADGRE5, ADGRF3, AFG2A, AHNAK, AHNAK2, AIDA, AIP, AKAP9, AKR1C4, AKT1, ALDH16A1, ALS2, AMPH, ANK3, ANKFN1, ANKH, ANKHD1, ANKHD1-EIF4EBP3, ANKRD12, ANKRD18B, ANKRD36, ANKRD6, ANLN, ANO1, ANO5, ANPEP, AOPEP, AP1B1, AP3B1, AP4B1, APAF1, APPL1, AR, ARFGEF1, ARHGAP24, ARHGAP45, ARHGEF18, ARID5B, ARMH3, ASNS, ATF2, ATIC, ATP11B, ATP4B, ATXN7, BAZ2B, BCAS3, BCL9L, BCLAF1, BCR, BLTP1, BNC2, BPTF, BRAP, BSN, C16orf89, C2CD5, C3, CABIN1, CACNA1G, CACNB2, CAMSAP1, CAMTA1, CAND2, CATIP, CCDC18, CCDC181, CCDC191, CCDC62, CCDC66, CCDC87, CCDC90B, CCDC9B, CCL13, CCSER2, CCZ1B, CDC42BPA, CDK11A, CDK11B, CDK17, CDK5RAP2, CDKL5, CDON, CELF5, CEP170B, CEP192, CEP295, CEP350, CEP78, CHKB, CHL1, CHRM2, CHRM3, CIMAP2, CLDN18, CLEC16A, CLEC18B, CLK1, CLPB, CLUL1, CMSS1, CMTR2, CNTN4, CNTNAP3B, CNTNAP4, COASY, COG2, COL15A1, COL3A1, COL4A1, COL4A3, COL5A2, COL7A1, COMMD3, COMMD3-BMI1, COPG2, COPS3, CPAP, CPB1, CPNE2, CPOX, CPSF1, CPT1A, CR1, CR2, CRACR2A, CREBBP, CRELD1, CSF2RB, CSMD1, CSN3, CSPG4, CSPG5, CSRNP1, CTAGE8, CTDP1, CTDSPL, CTH, CUX2, CWC27, CYB5R5, CYBB, CYP26A1, CYP2B6, CYP4B1, CYTH1, DAB2IP, DAW1, DBN1, DCAF1, DCAF13, DCAF4, DCBLD1, DCDC2C, DCK, DCTN1, DCUN1D1, DDX10, DDX50, DDX51, DDX6, DENND10, DEPDC1, DERA, DGKG, DHFR, DHTKD1, DHX16, DHX29, DHX32, DHX36, DHX38, DIDO1, DISP3, DIXDC1, DKK1, DKK3, DKKL1, DLGAP5, DLX6, DMGDH, DNAH1, DNAH2, DNAH3, DNAH8, DNAJA4, DNAJB1, DNAJC1, DNAJC18, DNM1, DPP10, DPP6, DPYD, DROSHA, DSC3, DST, DTD1, DTX3, DUOX1, DYNC2H1, DYNC2I1, DYSF, DZIP1L, EEA1, EFCAB3, EFCC1, EID2, EIF2AK1, EIF4A1, EIF4G1, ELAPOR1, ELAVL3, EPB41L4A, EPHA4, EPPK1, EPRS1, ERP44, ESRRA, ESYT1, EXOSC3, EXPH5, F12, F8, FAM13C, FAM167B, FAM186B, FBLN7, FBN1, FBN2, FBXL3, FBXO9, FCSK, FGD3, FGFR2, FILIP1L, FMN1, FNBP1, FNDC3B, FOXA3, FOXP1, FOXP2, FPGT-TNNI3K, FRMD6, FRMD7, FSIP1, FUT8, GABPB1, GABRB2, GADD45B, GADD45G, GAL3ST3, GALR2, GARIN4, GATA6, GATAD2B, GBA1, GCC2, GCLC, GDI1, GEN1, GGPS1, GIPC3, GLS2, GNAT3, GORASP1, GPI, GPR107, GPR18, GRAMD4, GREB1, GRIN1, GRIN2B, GRM6, GSAP, GSDMB, GTF2IRD1, GTPBP4, GZMA, H2AZ2, H2BC15, HABP4, HACD3, HCST, HEATR5A, HEATR5B, HEATR9, HECTD1, HENMT1, HERC1, HHLA1, HIP1R, HIPK1, HMCN1, HOXC10, HOXC8, HPDL, HSDL2, HSPA4L, IARS2, IDE, IGFLR1, IGSF9, IL1RAPL1, IL31RA, IL32, IL36R, IL40, IMPDH1, INPP5K, INSR, INTS14, IQSEC1, IQUB, ISLR, ITGB3BP, ITIH6, ITPR1, ITPR2, JAKMIP2, JARID2, JPH1, JTB, KALRN, KANK2, KAT2A, KAT6A, KCND1, KCNQ2, KDM3A, KDM5A, KDM6B, KDM7A, KHSRP, KIAA1217, KIF13B, KIF18B, KIF1A, KIF21A, KIF24, KIF6, KLHL31, KLK15, KMT2C, KRT13, KRT16, KRT32, KRT74, KRTAP5-4, LAMA1, LAMA5, LAP3, LARP4, LCT, LGALS4, LGR4, LIMK1, LIX1L, LMCD1, LNPK, LOXL2, LRRC4, LRRC41, LRRIQ1, LRRN4, LTB4R, LTBP1, LYST, MACF1, MAGEA11, MAGI1, MAN2C1, MAPK4, MARCHF6, MARCO, MATCAP1, MAU2, MBTPS1, MCCC2, MCF2L2, MDM4, ME1, ME3, MED12, MED13, MED13L, MED23, MELTF, METTL25, METTL25B, MEX3A, MFSD1, MKI67, MLX, MND1, MNDA, MPHOSPH9, MRC1, MRPL46, MRPS5, MSH3, MTERF3, MTMR4, MTMR6, MTUS1, MUC12, MUC17, MUC4, MUC5B, MUC6, MVB12A, MVP, MYBPC1, MYH1, MYH4, MYH7B, MYLK3, MYO10, MYO15A, MYO1C, MYOM2, N4BP3, NAT10, NBPF12, NCKAP5, NCOA6, NDRG3, NDUFA13, NEB, NEDD4, NEK1, NEK3, NEK7, NELL1, NELL2, NEMF, NEURL2, NFATC4, NFRKB, NHSL1, NIN, NIPSNAP3B, NLE1, NLRP3, NME8, NNT, NPAS3, NPNT, NSMCE2, NSRP1, NT5DC1, NUDCD1, NUDT1, NUFIP2, NUP85, NUP98, NVL, OR2J3, OR51A4, OR51G1, OR5D16, OR9G4, OSBPL5, OSBPL6, PAM, PAN2, PANX1, PARP1, PATJ, PCDH17, PCLO, PCNX2, PCSK9, PDE3B, PDE6G, PDLIM7, PDS5B, PDXDC1, PDZD2, PER1, PER2, PFKFB3, PFKM, PFN2, PHF11, PHGDH, PHYHD1, PHYHIPL, PIWIL1, PKHD1, PKP1, PLA2R1, PLCD1, PLEKHA7, PLEKHF2, PLEKHG1, PLEKHG2, PLXNB1, PML, PNISR, PNMA8B, PNPLA7, POGZ, POLA1, POLR3A, POP1, POSTN, PPARG, PPEF1, PPP1R13B, PPP1R16A, PPP1R26, PPP2CB, PPP3CB, PPP4R4, PRAMEF19, PRDM16, PREX2, PRF1, PRKACG, PRKAG1, PRKCA, PRMT1, PROM1, PRR5, PSD, PSD3, PSEN2, PSTPIP2, PTBP2, PTGES3, PTGS2, PTK2, PTPN12, PTPRD, PTPRN2, PTPRT, PTPRU, PTX4, PXDNL, QSOX1, RACGAP1, RAD54L2, RAI1, RALGAPA1, RAPH1, RBBP5, RBM27, RBM34, RC3H1, RELL2, RERE, RERG, REV3L, RFX7, RGS2, RGS3, RHD, RHOD, RLN1, RMI1, RNF139, RNF17, RPAP3, RPL21, RPL36A, RPL36A-HNRNPH2, RPL7L1, RRP15, RRP7A, RS1, RSPO1, RSRC2, RSU1, RTBDN, RTKN, RYR1, RYR2, SALL2, SAP130, SCAF1, SCAF8, SCN4A, SCN7A, SCN9A, SEC62, SEMA3D, SEMA6A, SENP1, SEPTIN7, SESN3, SETD5, SETDB1, SF3A2, SFTPB, SGSM3, SH2B3, SH2D4A, SH3GLB1, SHPRH, SIGLEC1, SIN3B, SIPA1L1, SIPA1L2, SKAP1, SLC12A3, SLC12A6, SLC12A8, SLC23A3, SLC24A3, SLC25A2, SLC25A24, SLC25A47, SLC30A1, SLC38A11, SLC47A2, SLC4A11, SLC4A8, SLC6A2, SLC9A3, SLC9A9, SLC9B2, SLCO1B3, SLK, SMAD1, SMARCAD1, SMARCC2, SNTN, SOCS3, SORBS1, SOS1, SP100, SP110, SP2, SPAG17, SPATA22, SPATA2L, SPATA7, SPCS3, SPEM2, SPINT1, SPNS2, SPON1, SPRY2, SPTBN5, SREK1, SRGAP1, SRGAP2, STAG3, STARD8, STAT1, STAU2, STIM1, STK39, STOX1, STRIP1, SUPT16H, SVEP1, SYNE1, SYNE2, SYNPO2, SYT3, SYT9, TACC2, TACR3, TANC2, TARBP1, TBC1D22B, TBC1D23, TBC1D30, TCERG1, TCHH, TDP1, TEAD4, TENT5A, TERB1, TEX13A, TEX38, TFR2, TGFBRAP1, TKT, TLE4, TLL2, TLR4, TM2D1, TM4SF1, TMC1, TMEM132D, TMEM169, TMEM219, TMEM39A, TMPRSS15, TMPRSS7, TMTC3, TNFRSF13B, TNNI3K, TNRC18, TNRC6C, TOGARAM1, TOP1, TP53BP1, TPTE2, TRAF5, TRAPPC3, TRAPPC6B, TRIM52, TRIM67, TRIM77, TRPA1, TRPM7, TRRAP, TSHB, TSHZ1, TTC17, TTK, TTN, TUBD1, TUBGCP2, TUT1, TUT7, UBE2K, UBE2Q1, UBFD1, UCHL1, UGT2B28, UHRF2, ULBP1, ULK3, UNC80, UROC1, USP13, USP20, USP48, UTP4, UXS1, VIPR2, VLDLR, VPS11, VPS13C, VPS29, VPS50, VPS51, VSTM1, VWDE, WAC, WASHC4, WDR11, WDR26, WEE2, WHAMM, WNK1, WNT11, WNT16, WRN, XIRP2, YEATS2, YIF1A, ZBTB25, ZBTB41, ZC3H3, ZC3H7A, ZDBF2, ZFP2, ZFR, ZFYVE16, ZFYVE9, ZGRF1, ZIC4, ZMIZ2, ZNF10, ZNF107, ZNF155, ZNF169, ZNF207, ZNF214, ZNF3, ZNF311, ZNF354A, ZNF358, ZNF407, ZNF501, ZNF554, ZNF561, ZNF644, ZNF724, ZNF726, ZNF76, ZNF80, ZNF816, ZNF816-ZNF321P, ZNF836, ZSWIM4, ZXDB, ZYG11A
Column: 41467_2022_29655_MOESM5_ESM.xlsx-M-Rpool-Unnamed_38
Caption: of AKT1 results in a more dramatic reversion of resistance in M-R cells (Fig. **3**)  Supplementary Dataset 3

Genes (809): AAMP, ABCA1, ABCA10, ABCA12, ABI1, ACAD9, ACAP2, ACO1, ACSM2A, ACSS3, ACTN2, ADAMTS16, ADAMTSL4, ADGRA3, ADGRB3, ADGRF3, AFG2A, AHNAK, AHNAK2, AIDA, AIP, AKAP9, AKR1C4, AKT1, ALDH16A1, ALS2, AMPH, ANK3, ANKFN1, ANKH, ANKHD1, ANKHD1-EIF4EBP3, ANKRD12, ANKRD18B, ANKRD36, ANKRD6, ANLN, ANO1, ANO5, ANPEP, AOPEP, AP1B1, AP3B1, AP4B1, APAF1, APPL1, AR, ARFGEF1, ARHGAP24, ARHGAP45, ARHGEF18, ARID5B, ARMH3, ASNS, ATF2, ATIC, ATP11B, ATP4B, ATXN7, BAZ2B, BCAS3, BCL9L, BCLAF1, BCR, BLTP1, BNC2, BPTF, BRAP, BSN, C16orf89, C2CD5, C3, CABIN1, CACNA1G, CACNB2, CAMSAP1, CAMTA1, CAND2, CATIP, CCDC18, CCDC181, CCDC191, CCDC62, CCDC66, CCDC87, CCDC90B, CCDC9B, CCL13, CCSER2, CCZ1B, CDC42BPA, CDK11A, CDK11B, CDK17, CDK5RAP2, CDKL5, CDON, CELF5, CEP170B, CEP192, CEP295, CEP350, CEP78, CHKB, CHL1, CHRM2, CHRM3, CIMAP2, CLDN18, CLEC16A, CLEC18B, CLK1, CLPB, CLUL1, CMSS1, CMTR2, CNTN4, CNTNAP3B, CNTNAP4, COASY, COG2, COL15A1, COL3A1, COL4A1, COL4A3, COL5A2, COL7A1, COMMD3, COMMD3-BMI1, COPG2, COPS3, CPAP, CPB1, CPNE2, CPOX, CPSF1, CPT1A, CR1, CR2, CRACR2A, CREBBP, CRELD1, CSF2RB, CSMD1, CSN3, CSPG4, CSPG5, CSRNP1, CTAGE8, CTDP1, CTDSPL, CTH, CUX2, CWC27, CYB5R5, CYBB, CYP26A1, CYP2B6, CYP4B1, CYTH1, DAB2IP, DAW1, DBN1, DCAF1, DCAF13, DCAF4, DCBLD1, DCDC2C, DCK, DCTN1, DCUN1D1, DDX10, DDX50, DDX51, DDX6, DENND10, DEPDC1, DERA, DGKG, DHFR, DHTKD1, DHX16, DHX29, DHX32, DHX36, DHX38, DIDO1, DISP3, DIXDC1, DKK1, DKK3, DKKL1, DLGAP5, DLX6, DMGDH, DNAH1, DNAH2, DNAH3, DNAH8, DNAJA4, DNAJB1, DNAJC1, DNAJC18, DNM1, DPP10, DPP6, DPYD, DROSHA, DSC3, DST, DTD1, DTX3, DUOX1, DYNC2H1, DYNC2I1, DYSF, DZIP1L, EEA1, EFCAB3, EFCC1, EID2, EIF2AK1, EIF4A1, EIF4G1, ELAPOR1, ELAVL3, EPB41L4A, EPHA4, EPPK1, EPRS1, ERP44, ESRRA, ESYT1, EXOSC3, EXPH5, F12, F8, FAM13C, FAM167B, FAM186B, FBLN7, FBN1, FBN2, FBXL3, FBXO9, FCSK, FGD3, FGFR2, FILIP1L, FMN1, FNBP1, FNDC3B, FOXA3, FOXP1, FOXP2, FPGT-TNNI3K, FRMD6, FRMD7, FSIP1, FUT8, GABPB1, GABRB2, GADD45B, GADD45G, GAL3ST3, GALR2, GARIN4, GATA6, GATAD2B, GBA1, GCC2, GCLC, GDI1, GEN1, GGPS1, GIPC3, GLS2, GNAT3, GORASP1, GPI, GPR107, GPR18, GRAMD4, GREB1, GRIN1, GRIN2B, GRM6, GSAP, GSDMB, GTF2IRD1, GTPBP4, GZMA, H2AZ2, H2BC15, HABP4, HACD3, HCST, HEATR5A, HEATR5B, HEATR9, HECTD1, HENMT1, HERC1, HHLA1, HIP1R, HIPK1, HMCN1, HOXC10, HOXC8, HPDL, HSDL2, HSPA4L, IARS2, IDE, IGFLR1, IGSF9, IL1RAPL1, IL31RA, IL32, IL36R, IL40, IMPDH1, INPP5K, INSR, INTS14, IQSEC1, IQUB, ISLR, ITGB3BP, ITIH6, ITPR1, ITPR2, JAKMIP2, JARID2, JPH1, JTB, KALRN, KANK2, KAT2A, KAT6A, KCND1, KCNQ2, KDM3A, KDM5A, KDM6B, KDM7A, KHSRP, KIAA1217, KIF13B, KIF18B, KIF1A, KIF21A, KIF24, KIF6, KLHL31, KLK15, KMT2C, KRT13, KRT16, KRT32, KRT74, KRTAP5-4, LAMA1, LAMA5, LAP3, LARP4, LCOR, LCT, LGALS4, LGR4, LIMK1, LIX1L, LMCD1, LNPK, LOXL2, LRRC4, LRRC41, LRRIQ1, LRRN4, LTB4R, LTBP1, LYST, MACF1, MAGEA11, MAGI1, MAN2C1, MAPK4, MARCO, MATCAP1, MAU2, MBTPS1, MCCC2, MCF2L2, MDM4, ME1, ME3, MED12, MED13, MED13L, MED23, MELTF, METTL25, METTL25B, MEX3A, MFSD1, MKI67, MLX, MND1, MNDA, MPHOSPH9, MRC1, MRPL46, MRPS5, MSH3, MTERF3, MTMR4, MTMR6, MTUS1, MUC12, MUC17, MUC4, MUC5B, MUC6, MVB12A, MVP, MYBPC1, MYH1, MYH4, MYH7B, MYLK3, MYO10, MYO15A, MYO1C, MYOM2, N4BP3, NAT10, NBPF12, NCKAP5, NCOA6, NDRG3, NDUFA13, NEB, NEDD4, NEK1, NEK3, NEK7, NELL1, NELL2, NEMF, NEURL2, NFATC4, NFRKB, NHSL1, NIN, NIPSNAP3B, NLE1, NLRP3, NME8, NNT, NPAS3, NPNT, NSMCE2, NSRP1, NT5DC1, NUDCD1, NUDT1, NUFIP2, NUP85, NUP98, NVL, OR2J3, OR51A4, OR51G1, OR5D16, OR9G4, OSBPL5, OSBPL6, PAM, PAN2, PANX1, PARP1, PATJ, PCDH17, PCLO, PCNX2, PCSK9, PDE3B, PDE6G, PDLIM7, PDS5B, PDXDC1, PDZD2, PER1, PER2, PFKFB3, PFKM, PFN2, PHF11, PHGDH, PHYHD1, PHYHIPL, PIWIL1, PKHD1, PKP1, PLA2R1, PLCD1, PLEKHA7, PLEKHF2, PLEKHG1, PLEKHG2, PLPPR3, PLXNB1, PML, PNISR, PNMA8B, PNPLA7, POGZ, POLA1, POLR3A, POP1, POSTN, PPARG, PPEF1, PPP1R13B, PPP1R16A, PPP1R26, PPP2CB, PPP3CB, PPP4R4, PRAMEF19, PRDM16, PREX2, PRF1, PRKACG, PRKAG1, PRKCA, PRMT1, PROM1, PRR5, PSD, PSD3, PSEN2, PSTPIP2, PTBP2, PTGES3, PTGS2, PTK2, PTPN12, PTPRD, PTPRN2, PTPRT, PTPRU, PTX4, PXDNL, QSOX1, RACGAP1, RAD54L2, RAI1, RALGAPA1, RAPH1, RBBP5, RBM27, RBM34, RC3H1, RELL2, RERE, RERG, REV3L, RFX7, RGS2, RGS3, RHD, RHOD, RLN1, RMI1, RNF139, RNF17, RPAP3, RPL21, RPL36A, RPL36A-HNRNPH2, RPL7L1, RRP15, RRP7A, RS1, RSPO1, RSRC2, RSU1, RTBDN, RTKN, RYR1, RYR2, SALL2, SAP130, SCAF1, SCAF8, SCN4A, SCN7A, SCN9A, SEC62, SEMA3D, SEMA6A, SENP1, SESN3, SETD5, SETDB1, SF3A2, SFTPB, SGSM3, SH2B3, SH2D4A, SH3GLB1, SHPRH, SIGLEC1, SIN3B, SIPA1L1, SIPA1L2, SKAP1, SLC12A3, SLC12A6, SLC12A8, SLC23A3, SLC24A3, SLC25A2, SLC25A24, SLC25A47, SLC30A1, SLC38A11, SLC47A2, SLC4A11, SLC4A8, SLC6A2, SLC9A3, SLC9A9, SLC9B2, SLCO1B3, SLK, SMAD1, SMARCAD1, SMARCC2, SNTN, SOCS3, SORBS1, SOS1, SP100, SP110, SP2, SPAG17, SPATA22, SPATA2L, SPATA7, SPCS3, SPEM2, SPINT1, SPNS2, SPON1, SPRY2, SPTBN5, SREK1, SRGAP1, SRGAP2, STAG3, STARD8, STAT1, STAU2, STIM1, STK39, STOX1, STRIP1, SUPT16H, SVEP1, SYNE1, SYNE2, SYNPO2, SYT3, SYT9, TACC2, TACR3, TANC2, TARBP1, TBC1D22B, TBC1D23, TBC1D30, TCERG1, TCHH, TDP1, TEAD4, TENT5A, TERB1, TEX13A, TEX38, TFR2, TGFBRAP1, TIAM2, TKT, TLE4, TLL2, TLR4, TM2D1, TM4SF1, TMC1, TMEM132D, TMEM169, TMEM219, TMEM39A, TMPRSS15, TMPRSS7, TMTC3, TNFRSF13B, TNNI3K, TNRC18, TNRC6C, TOGARAM1, TOP1, TP53BP1, TPRG1, TPTE2, TRAF5, TRAPPC3, TRAPPC6B, TRIM52, TRIM67, TRIM77, TRPA1, TRPM7, TRRAP, TSHB, TSHZ1, TTC17, TTK, TTN, TUBD1, TUBGCP2, TUT1, TUT7, UBE2K, UBE2Q1, UBFD1, UCHL1, UGT2B28, UHRF2, ULBP1, ULK3, UNC80, UROC1, USP13, USP20, USP48, UTP4, UXS1, VIPR2, VLDLR, VPS11, VPS13C, VPS29, VPS50, VPS51, VSTM1, VWDE, WAC, WASHC4, WDR11, WDR26, WEE2, WHAMM, WNK1, WNT11, WNT16, WRN, XIRP2, YEATS2, YIF1A, ZBTB25, ZBTB41, ZC3H3, ZC3H7A, ZDBF2, ZFP2, ZFR, ZFYVE16, ZFYVE9, ZGRF1, ZIC4, ZMIZ2, ZNF10, ZNF107, ZNF155, ZNF169, ZNF207, ZNF214, ZNF3, ZNF311, ZNF354A, ZNF358, ZNF407, ZNF501, ZNF554, ZNF561, ZNF644, ZNF724, ZNF726, ZNF76, ZNF80, ZNF816, ZNF816-ZNF321P, ZNF836, ZSWIM4, ZXDB, ZYG11A
Column: 41467_2022_29655_MOESM5_ESM.xlsx-M-Rpool-Unnamed_45
Caption: of AKT1 results in a more dramatic reversion of resistance in M-R cells (Fig. **3**)  Supplementary Dataset 3

Paper: PMC9019088 (part 2 of 14)
